Paper: PMC10028973
Gene lists read by software from the paper's tables and supplementary files (Rummagene). Names were converted to human gene symbols, whatever the organism studied; row order is not kept.

Column: media-1.pdf-21-Name
Caption: datasets to variants common in all humans, in both coding and regulatory regions (see **Supplementary Methods**)
Genes (12): BCL11A, FOXE1, IRF4, IRF6, LMBR1, MSMB, MYC, RET, SORT1, TCF7L2, TERT, ZFAND3

Column: media-1.pdf-22-TERT
Caption: datasets to variants common in all humans, in both coding and regulatory regions (see **Supplementary Methods**)
Genes (5): GP1BB, HBB, HBG1, LDLR, PKLR
